Source: Rummagene, which extracts columns of genes from supplementary tables. Genes are given as human symbols even where the study used another organism, and not in the table's order.

Genes (8): BRAF, ERBB2, ESR1, NTRK1, NTRK2, NTRK3, PIK3CA, RET
Column: NIHMS2059476-supplement-Supplementary_Material.pdf-6-Gene

Paper: PMC12851560
